Paper: PMC8759188
Gene lists read by software from the paper's tables and supplementary files (Rummagene). Names were converted to human gene symbols, whatever the organism studied; row order is not kept.

Column: 12944_2021_Article_1609.nxml--Protein
Caption: tissues, only FAAH is present [38]. An isoform of FAAH, FAAH-2, is also expressed [39–4**1**]  Lipid mediators and their subsequent action on enzymes and receptors involved in the endocannabinoid system and endocannabinoidomeLipid signalling mediatorsNAEsEnzymesAnabolicABHD4GDE1DAGL-⍺/βCatabolicMAGLABHD6COX-2ABHD12Cannabinoid receptorsCB2G protein-coupled receptorsGPR18GPR55GPR110GPR119Peroxisome proliferator-activated receptorsPPAR-γTransient receptor potential channelsTRPV2TRPV3TRPV4TRPA1TRPM8
Genes (16): TRPA1 ABHD12 ADGRF1 GDE1 ABHD4 PTGS2 TRPV4 GPR119 TRPV2 ABHD6 TRPV3 TRPM8 GPR18 MGLL GPR55 CNR2
